Paper: PMC6859548
Gene lists read by software from the paper's tables and supplementary files (Rummagene). Names were converted to human gene symbols, whatever the organism studied; row order is not kept.

Column: main.nxml--Gene
Caption: of the healthy adult brain proteome is lipoxidatively modified (71 proteins from 10,465) (see **Table 2**)  Lipoxidized proteins identified by redox proteomics from healthy adult/aged human cerebral cortexENO1ENO2ALDO AGAPDHLDHBPGK1PGAM1PKMTPI1ACO2GLUD1MDH2COX5ADLDNDUFS3UQCRC1ATP5F1AATP5F1BATP5HATP5POCKBCKMT1AGOT1BASP1CAMK2ACLTCCNPDPYSL2GLULCD47LSAMPPEBP1YWHAGYWHAEYWHAZSYN1SNAP25STX1BSTXBP1VAMP2ACTBDNM1GFAPNEFLNEFMSPTAN1SPTBN1THY1TUBA1BTUBBTPPPVIMCRYABTUFMEIF2AHSPD1HSPA1APARK7UCHL1CBR1HMOX1SOD2PRDX6CA1HBA1BLVRBATP1A3VDAC1ATP6V1E1GNB1GNAO1
Genes (70): ACO2, ACTB, ATP1A3, ATP5F1A, ATP5F1B, ATP5PD, ATP5PO, ATP6V1E1, BASP1, BLVRB, CA1, CAMK2A, CBR1, CD47, CKB, CKMT1A, CLTC, CNP, COX5A, CRYAB, DLD, DNM1, DPYSL2, EIF2A, ENO1, ENO2, GAPDH, GFAP, GLUD1, GLUL, GNAO1, GNB1, GOT1, HBA1, HMOX1, HSPA1A, HSPD1, LDHB, LSAMP, MDH2, NDUFS3, NEFL, NEFM, PARK7, PEBP1, PGAM1, PGK1, PKM, PRDX6, SNAP25, SOD2, SPTAN1, SPTBN1, STX1B, STXBP1, SYN1, THY1, TPI1, TPPP, TUBA1B, TUBB, TUFM, UCHL1, UQCRC1, VAMP2, VDAC1, VIM, YWHAE, YWHAG, YWHAZ
